Paper: PMC7847983
Gene lists read by software from the paper's tables and supplementary files (Rummagene). Names were converted to human gene symbols, whatever the organism studied; row order is not kept.

Column: 40291_2020_Article_505.nxml--Set_of_208_non-redundant_genes_extracted_from_a_total_of_324_hub_genes_found_in_the_literature_The_acronyms_of_the_genes_are_listed_alphabetically
Caption: We searched for all articles published between **2**  Hub genes in hepatocellular carcinoma extracted from the literaturePOP1POTEFPOU3F4PRC1PRKCAPRKDCPRKG2PTENPTGS2PYCRLQ12834RACGAP1RAP2ARFC4SCNN1ASFNSIRT1SLASPARCSPC24SPP2SRCSTAT3STIP1SUCLA2SUMOSUMO1SUMO2TFRCTGFB1TIGD5TK1TOP1MTTOP2ATP53TPX2TTKTTRTXNRD1UBDUBR5UQCRC2VCAM1VEGFAVIMVTNVWFYWHAZZIC2ZNF16ZNF250ZWINT
Genes (52): A2M, BCL2, BUB1, AZGP1, CLU, CKAP5, ASL, ALDH6A1, AKT1, CDKN1A, CEP55, CD8A, CDC45, CDC20, ACTB, CCNB2, CCND1, CENPE, CDKN3, ASPM, APOA1, ACSM3, ALDH2, BMP4, BUB1B, CCNA2, AGXT, CASP8, CALM3, BIRC5, ABAT, CENPA, AXIN2, CDCA8, ACACA, CCNB1, APOC3, TYR, CENPF, BHMT, ARPC4, CDK1, CDH1, AR, CDC37L1, CHEK1, AURKA, AHSG, ACADM, ALB, ACAA1, AURKB

Column: 40291_2020_Article_505.nxml--Redundancy_of_the_61_hub_genes_In_parentheses_the_number_of_times_that_each_gene_has_been_found_for_a_total_of_177_times
Genes (51): HDAC1, FGF2, DLGAP5, ESPL1, HBB, ERBB2, HMMR, DKK1, GINS1, DAO, HBA1, ESR1, FOXO1, GNAO1, EGR1, HMGA1, CXCL12, CYCS, HRG, COL4A1, ECHDC2, GCDH, F2, CYP4A11, FN1, EGFR, COPS5, HBA2, HBD, EFNA4, HLA-B, DTL, CRYL1, CXCL1, COL1A2, DSCC1, GMPS, CSNK2A1, CYP3A4, CYP2B6, DCAF13, GLI1, DNMT1, HRAS, COL1A1, ECHS1, EHHADH, COMMD5, FOS, ENO1, F8

Column: 40291_2020_Article_505.nxml--Unnamed_2
Genes (50): MELK, MAD2L1, KIF11, MME, PEG10, KRT18, MAPK8, HSF1, NEK2, PIK3R1, HSPA1A, MDM2, HSP90AB1, PCNA, KIF20A, MCM4, KIF4A, KDM6B, MT2A, NCAPG, PBK, ILF3, KIF23, HSP90AA1, NSMCE2, MCM2, MCM6, NCOR1, JUN, MMUT, ITGA2, KNG1, MYC, MID1, PHF20L1, NUSAP1, PLK1, KIF2C, MMP2, KRAS, PLCB1, PIK3CD, INCENP, NPM1, MAPK1, MCM3, PIK3CG, MCM10, IGF1, NDRG1

Column: 40291_2020_Article_505.nxml--Unnamed_3
Genes (50): PRKDC, RACGAP1, ZWINT, YWHAZ, PRKCA, PRKG2, SUMO2, SUMO1, TTK, PTGS2, SPC24, RAP2A, VCAM1, POP1, TXNRD1, POU3F4, POTEF, TPX2, ZNF16, SRC, SFN, UBR5, PRC1, SPARC, ZNF250, RFC4, TP53, TOP2A, TK1, STIP1, VTN, UQCRC2, ZIC2, VIM, PTEN, TGFB1, STAT3, TFRC, TIGD5, VWF, SIRT1, UBD, TTR, SUCLA2, SCNN1A, TOP1MT, SLA, PYCR3, VEGFA, SPP2

Column: 40291_2020_Article_505.nxml--Unnamed_4
Genes (59): PRKDC, PUSL1, POP1, ZNF623, FOS, DSCC1, KNG1, CDKN3, ARHGAP39, CSNK2A1, ACSM3, UBD, YDJC, BUB1, KIF2C, CCNB1, BUB1B, AURKB, HSP90AB1, CKAP5, TOP2A, COL1A1, DLGAP5, HMMR, MAD2L1, KIF20A, PCNA, PRC1, ERBB2, CCNA2, INTS8, AURKA, ACAA1, MMUT, RFC4, RACGAP1, ACADM, NUDCD1, MCM4, MYC, CCNB2, ZWINT, PLK1, MMP2, CDK1, SPARC, STIP1, CDKN1A, MCM2, CHEK1, VWF, BIRC5, ESR1, FOXO1, MELK, HSF1, BCL2, CEP55, KRAS
